Paper: PMC10641254 (part 5 of 6)
Source: Rummagene, which extracts columns of genes from supplementary tables. Genes are given as human symbols even where the study used another organism, and not in the table's order.

Column: mmc5.xlsx-GSE176021_Programs_Genes-program_1; mmc5.xlsx-GSE176021_Programs_Genes-program_2; mmc5.xlsx-GSE176021_Programs_Genes-program_3; mmc5.xlsx-GSE176021_Programs_Genes-program_4; mmc5.xlsx-GSE176021_Programs_Genes-program_5; and 1 more
Genes (1538): A4GALT A4GNT AACS AADAC AADAT AANAT AASDHPPT AASS ABAT ABCA1 ABCB11 ABCB4 ABCC1 ABCC11 ABCC2 ABCC3 ABCC4 ABCC5 ABCC8 ABCC9 ABCD1 ABCD2 ABCD3 ABCG5 ABCG8 ABO ACAA1 ACAA2 ACACA ACACB ACAD10 ACAD11 ACAD8 ACAD9 ACADL ACADM ACADS ACADSB ACADVL ACAT1 ACAT2 ACE ACHE ACLY ACMSD ACO1 ACO2 ACOT1 ACOT12 ACOT2 ACOT4 ACOT6 ACOT7 ACOT8 ACOX1 ACOX2 ACOX3 ACP1 ACP2 ACP3 ACP5 ACP6 ACSBG1 ACSBG2 ACSL1 ACSL3 ACSL4 ACSL5 ACSL6 ACSM1 ACSS1 ACSS2 ACSS3 ACY1 ACY3 ACYP1 ACYP2 ADA ADCY1 ADCY10 ADCY2 ADCY3 ADCY4 ADCY5 ADCY6 ADCY7 ADCY9 ADH1B ADH1C ADH5 ADH7 ADHFE1 ADK ADO ADSL ADSS1 ADSS2 AFMID AGA AGL AGMAT AGPAT1 AGPAT2 AGPAT3 AGPAT4 AGPAT5 AGPS AHCY AHCYL1 AHCYL2 AICDA AK1 AK2 AK3 AK4 AK5 AK7 AKR1A1 AKR1B1 AKR1C1 AKR1C4 AKR1D1 AKR7A2 ALAD ALAS1 ALAS2 ALDH18A1 ALDH1A1 ALDH1A2 ALDH1A3 ALDH1B1 ALDH1L1 ALDH1L2 ALDH2 ALDH3A1 ALDH3A2 ALDH3B1 ALDH3B2 ALDH4A1 ALDH5A1 ALDH6A1 ALDH7A1 ALDH9A1 ALDOA ALDOB ALDOC ALG1 ALG10 ALG12 ALG2 ALG3 ALG5 ALG6 ALG8 ALOX12 ALOX12B ALOX15 ALOX15B ALOX5 ALPL ALPP AMACR AMD1 AMDHD1 AMDHD2 AMN AMPD1 AMPD2 AMPD3 AMT AMY1B AMY1C AMY2B ANAPC11 ANPEP AOC1 AOC2 AOC3 AOX1 APOA1 APOC1 APOC2 APOE APRT AQP1 AQP4 AQP5 AQP8 AQP9 ARG1 ARG2 ARSA ARSB ASAH1 ASL ASMT ASNS ASPA ASPG ASRGL1 ASS1 ATIC ATP10A ATP1A1 ATP1A3 ATP1A4 ATP1B1 ATP1B2 ATP1B3 ATP1B4 ATP2B1 ATP2B2 ATP2B3 ATP2B4 ATP4B ATP6V0A1 ATP6V0A2 ATP6V0A4 ATP6V0B ATP6V0C ATP6V0D1 ATP6V0D2 ATP6V0E1 ATP6V1A ATP6V1B1 ATP6V1B2 ATP6V1C1 ATP6V1C2 ATP6V1D ATP6V1E1 ATP6V1E2 ATP6V1F ATP6V1G1 ATP6V1G2 ATP6V1G3 ATP6V1H ATP8A1 AUH B3GALNT1 B3GALT4 B3GALT5 B3GALT6 B3GAT1 B3GAT2 B3GAT3 B3GNT2 B3GNT3 B3GNT4 B3GNT5 B3GNT6 B3GNT7 B3GNT8 B4GALNT1 B4GALT1 B4GALT2 B4GALT3 B4GALT5 B4GALT6 B4GALT7 BAAT BBOX1 BCAT1 BCAT2 BCKDHA BCKDHB BDH1 BHMT2 BLVRA BLVRB BPGM BPNT1 BSG BTD C1GALT1 CA12 CA13 CA14 CA2 CA3 CA4 CA5A CA5B CA6 CA7 CA8 CA9 CAD CANT1 CARNS1 CAT CBR1 CBR3 CBS CD36 CD38 CDA CDIPT CDO1 CDS1 CDS2 CEL CEPT1 CERK CERT1 CES2 CH25H CHAT CHDH CHIA CHIT1 CHKA CHKB CHPF CHPF2 CHPT1 CHST1 CHST11 CHST12 CHST13 CHST14 CHST2 CHST3 CHST4 CHST5 CHST6 CHST7 CHSY1 CHSY3 CINP CKB CKM CKMT1A CKMT1B CKMT2 CLC CLYBL CMAS CMPK1 CMPK2 CNDP1 CNDP2 CNP COASY COMT COMTD1 COQ2 COQ3 COQ6 COQ7 COX4I1 COX4I2 COX5A COX5B COX6A1 COX6A2 COX6B1 COX6B2 COX6C COX7A1 COX7A2 COX7A2L COX7B COX7C COX8A COX8C COXFA4 CP CPA1 CPA2 CPA5 CPA6 CPOX CPS1 CPT1A CPT1B CPT1C CPT2 CRAT CRLS1 CROT CS CSAD CSGALNACT1 CSGALNACT2 CTH CTPS1 CTPS2 CTSA CUBN CYB5D1 CYB5R1 CYB5R2 CYB5R3 CYBRD1 CYC1 CYP11A1 CYP11B1 CYP19A1 CYP1A1 CYP1B1 CYP21A2 CYP24A1 CYP26A1 CYP26B1 CYP27A1 CYP27B1 CYP2A13 CYP2A6 CYP2A7 CYP2B6 CYP2C18 CYP2C8 CYP2D6 CYP2E1 CYP2F1 CYP2J2 CYP2S1 CYP39A1 CYP3A43 CYP3A5 CYP46A1 CYP4B1 CYP4F11 CYP4F12 CYP4F2 CYP4F22 CYP4F3 CYP4X1 CYP51A1 CYP7A1 CYP7B1 DAD1 DAO DBH DBI DBT DCK DCT DCTD DCTPP1 DCXR DDC DDO DDOST DECR1 DECR2 DEGS1 DEGS2 DERA DGAT1 DGAT2 DGKA DGKD DGKE DGKG DGKH DGKI DGKQ DGKZ DGUOK DHCR24 DHCR7 DHFR DHODH DHRS4 DLAT DLD DLST DMGDH DNMT1 DNMT3A DNMT3B DOLPP1 DOT1L DPAGT1 DPEP1 DPM1 DPM2 DPM3 DPYD DPYS DPYSL2 DPYSL3 DTYMK DUOX1 DUOX2 DUT EBP ECH1 ECHDC2 ECHS1 ECI1 ECI2 EHHADH EHMT1 EHMT2 ELOVL1 ELOVL2 ELOVL4 ELOVL5 ELOVL6 ENGASE ENO1 ENO2 ENO3 ENPP1 ENPP2 ENPP3 ENPP7 ENTPD1 ENTPD2 ENTPD3 ENTPD4 ENTPD5 ENTPD6 ENTPD8 EPHX1 EPHX2 ESD ETFA ETFB ETFDH ETNK1 ETNK2 ETNPPL EXT1 EXT2 EXTL1 EXTL2 EXTL3 F2 FADS1 FADS2 FAH FASN FBP1 FBP2 FCSK FDFT1 FDPS FECH FGA FH FLAD1 FLVCR1 FMO1 FMO2 FMO3 FMO4 FMO5 FOLR1 FOLR2 FOLR3 FPGS FPGT FTCD FTH1 FTL FUCA1 FUCA2 FUT1 FUT3 FUT8 G6PC3 G6PD GAA GAD1 GAL3ST1 GALC GALE GALK1 GALK2 GALNS GALNT1 GALNT10 GALNT11 GALNT12 GALNT13 GALNT14 GALNT15 GALNT2 GALNT3 GALNT4 GALNT5 GALNT6 GALNT7 GALNT8 GALNT9 GALT GAMT GANC GAPDH GAPDHS GART GATM GBA1 GBE1 GBGT1 GCAT GCDH GCH1 GCK GCLC GCLM GCNT1 GCNT2 GCNT3 GCNT4 GCSH GDA GFPT1 GFPT2 GFUS GGCT GGH GGPS1 GGT1 GGT5 GGT6 GGT7 GGTLC1 GGTLC2 GK GLA GLB1 GLCE GLDC GLO1 GLRX GLRX2 GLS GLS2 GLUD1 GLUD2 GLUL GLYAT GLYCTK GMDS GMPPA GMPPB GMPR GMPR2 GMPS GNE GNMT GNPAT GNPDA1 GNPDA2 GNPNAT1 GNS GOT1 GOT2 GPAA1 GPAM GPAT2 GPD1 GPD2 GPI GPT GPT2 GPX2 GPX3 GPX4 GPX7 GRHPR GSR GSS GSTK1 GSTM1 GSTZ1 GUCY1A2 GUCY2C GUCY2D GUK1 GUSB GYG1 GYG2 GYS1 GYS2 H6PD HAAO HACL1 HADH HADHA HADHB HAGH HAGHL HAL HAO1 HAS1 HAS2 HAS3 HCST HDC HEPH HEXA HEXB HGD HIBADH HIBCH HIRIP3 HK1 HK2 HK3 HKDC1 HLCS HMBS HMGCL HMGCLL1 HMGCR HMGCS1 HMOX1 HMOX2 HNMT HPD HPGDS HPRT1 HS2ST1 HS3ST1 HS3ST2 HS3ST3A1 HS3ST3B1 HS3ST5 HS3ST6 HS6ST1 HS6ST2 HSD11B1 HSD11B2 HSD17B1 HSD17B10 HSD17B2 HSD17B3 HSD17B4 HSD17B7 HSD17B8 HSD3B7 HYAL3 IDH1 IDH2 IDH3A IDH3B IDH3G IDI1 IDI2 IDO1 IDS IDUA IMPA1 IMPA2 IMPDH1 IMPDH2 INMT INPP1 INPP4A INPP4B INPP5A INPP5B INPP5D INPP5E INPP5J INPPL1 IP6K1 IP6K2 IP6K3 IPMK IREB2 ISYNA1 ITPA ITPKA ITPKB ITPKC IVD KCNJ11 KCNJ8 KDSR KHK KL KMO KMT2C KYNU LALBA LAP3 LCAT LCT LDHA LDHAL6A LDHAL6B LDHB LDHC LDHD LGSN LHPP LIPA LIPC LIPG LOC102724197 LOXL2 LPL LPO LRAT LRP1 LRP2 LSS LTA4H LTC4S MAN1A1 MAN1A2 MAN1B1 MAN1C1 MAN2A1 MAN2A2 MAN2B1 MAN2C1 MANBA MANSC1 MAOA MAOB MAT1A MAT2A MAT2B MBOAT2 MCAT MCCC1 MCCC2 MCEE MDH1 MDH1B MDH2 ME1 ME2 ME3 MECR MGAM MGAT1 MGAT2 MGAT3 MGAT4A MGAT4B MGAT5 MGLL MGST1 MGST2 MGST3 MIA3 MIOX MIP MLYCD MMAA MMUT MOGAT1 MOGS MOXD1 MPI MPO MPST MSMO1 MTAP MTHFD1 MTHFD1L MTHFD2 MTHFD2L MTHFR MTHFS MTMR1 MTMR2 MTMR3 MTR MVD MVK NAA10 NADK NADSYN1 NAGA NAGK NAGLU NAGS NAMPT NANP NANS NDST1 NDST2 NDST3 NDUFA1 NDUFA10 NDUFA11 NDUFA12 NDUFA13 NDUFA2 NDUFA3 NDUFA5 NDUFA6 NDUFA7 NDUFA8 NDUFA9 NDUFAB1 NDUFB1 NDUFB10 NDUFB11 NDUFB2 NDUFB3 NDUFB4 NDUFB5 NDUFB6 NDUFB7 NDUFB8 NDUFB9 NDUFC1 NDUFC2 NDUFS1 NDUFS2 NDUFS3 NDUFS4 NDUFS5 NDUFS6 NDUFS7 NDUFS8 NDUFV1 NDUFV2 NDUFV3 NEU1 NEU4 NIT2 NLN NME1 NME2 NME3 NME4 NME6 NME7 NMNAT1 NMNAT2 NMNAT3 NMRK1 NNMT NNT NOS1 NOS2 NOS3 NPC1L1 NPR1 NPR2 NSDHL NT5C NT5C1A NT5C1B NT5C2 NT5C3A NT5E NT5M NUDT12 NUDT2 NUDT5 NUDT9 OAT OCRL ODC1 OGDH OLAH OPLAH OXCT1 OXCT2 OXSM P4HA1 P4HA2 P4HB PAFAH1B1 PAFAH1B2 PAFAH1B3 PAFAH2 PAH PAICS PANK1 PANK2 PANK3 PANK4 PAOX PAPSS1 PAPSS2 PC PCBD1 PCBD2 PCCA PCCB PCK1 PCK2 PCYT1A PCYT1B PCYT2 PDE10A PDE11A PDE1A PDE1B PDE1C PDE2A PDE3A PDE3B PDE4A PDE4B PDE4C PDE4D PDE5A PDE6A PDE6B PDE6D PDE6G PDE6H PDE7A PDE7B PDE8A PDE8B PDE9A PDHA1 PDHB PDHX PDXK PDXP PECR PEMT PEPD PFAS PFKFB1 PFKFB2 PFKFB3 PFKFB4 PFKL PFKM PFKP PGAM1 PGAM2 PGAP1 PGD PGK1 PGLS PGM1 PGM2 PGM3 PGP PGS1 PHEX PHGDH PHOSPHO1 PHYH PI4K2A PI4KA PI4KB PIGA PIGB PIGC PIGF PIGG PIGH PIGK PIGL PIGM PIGN PIGO PIGP PIGQ PIGS PIGT PIGU PIGV PIGW PIGX PIGZ PIK3C2A PIK3C2B PIK3C3 PIK3CA PIK3CB PIK3CD PIK3CG PIK3R1 PIK3R2 PIK3R3 PIK3R5 PIKFYVE PIP4K2A PIP4K2B PIP4K2C PIP5K1A PIP5K1B PIP5K1C PIPOX PISD PKLR PKM PLA2G10 PLA2G12A PLA2G1B PLA2G2A PLA2G2D PLA2G2F PLA2G4A PLA2G4B PLA2G5 PLA2G6 PLA2G7 PLCB1 PLCB2 PLCB3 PLCB4 PLCD1 PLCD3 PLCD4 PLCE1 PLCG1 PLCG2 PLCH1 PLCH2 PLCL1 PLCXD2 PLD1 PLD2 PLG PLOD1 PLOD2 PLOD3 PMM1 PMM2 PMVK PNMT PNP PNPLA3 PNPLA4 PNPO POMP PPA1 PPA2 PPAT PPCDC PPCS PPOX PPT1 PPT2 PRDX1 PRDX2 PRDX3 PRDX6 PRODH PRPS1 PRPS2 PSAT1 PSPH PTDSS1 PTDSS2 PTEN PTGDS PTGES PTGES2 PTGES3 PTGIS PTGR3 PTGS1 PTGS2 PTPMT1 PTS PYCR1 PYCR2 PYGB PYGL PYGM QDPR QPRT QTGAL RBKS RBP1 RBP4 RDH10 RDH11 RDH12 RDH13 RDH14 RDH16 RDH5 RENBP RFK RFT1 RPE RPIA RPL14 RPN1 RPN2 RRM1 RRM2 RRM2B RWDD2A SARDH SAT1 SAT2 SC5D SCARB1 SCD SCD5 SCLY SCP2 SDHA SDHB SDHC SDHD SDR16C5 SDS SDSL SEC11A SEC11C SEPHS1 SEPHS2 SERPINA1 SERPINA3 SETD7 SETDB1 SETDB2 SGMS1 SGPL1 SGPP1 SGPP2 SGSH SHMT1 SHMT2 SLC10A1 SLC11A1 SLC11A2 SLC12A1 SLC12A2 SLC12A3 SLC12A4 SLC12A5 SLC12A6 SLC12A7 SLC13A3 SLC13A4 SLC13A5 SLC14A1 SLC14A2 SLC15A2 SLC15A3 SLC15A4 SLC16A1 SLC16A10 SLC16A2 SLC16A3 SLC16A7 SLC16A8 SLC17A1 SLC17A3 SLC17A5 SLC17A7 SLC18A2 SLC19A1 SLC19A2 SLC19A3 SLC1A1 SLC1A2 SLC1A3 SLC1A4 SLC1A5 SLC1A7 SLC20A1 SLC20A2 SLC22A1 SLC22A13 SLC22A2 SLC22A3 SLC22A4 SLC22A5 SLC22A7 SLC23A1 SLC23A2 SLC24A1 SLC24A3 SLC24A4 SLC25A1 SLC25A10 SLC25A11 SLC25A12 SLC25A13 SLC25A14 SLC25A15 SLC25A16 SLC25A17 SLC25A18 SLC25A19 SLC25A2 SLC25A20 SLC25A21 SLC25A22 SLC25A26 SLC25A27 SLC25A3 SLC25A4 SLC25A5 SLC25A6 SLC26A1 SLC26A11 SLC26A2 SLC26A4 SLC26A6 SLC26A7 SLC26A8 SLC26A9 SLC27A1 SLC27A2 SLC27A3 SLC27A4 SLC27A5 SLC28A1 SLC28A2 SLC28A3 SLC29A1 SLC29A2 SLC29A3 SLC2A1 SLC2A10 SLC2A11 SLC2A12 SLC2A13 SLC2A14 SLC2A2 SLC2A3 SLC2A4 SLC2A5 SLC2A6 SLC2A7 SLC2A8 SLC2A9 SLC30A1 SLC32A1 SLC33A1 SLC34A1 SLC34A2 SLC34A3 SLC35A1 SLC35A2 SLC35A3 SLC35B2 SLC35B4 SLC35C1 SLC35D1 SLC35D2 SLC36A1 SLC36A4 SLC37A1 SLC37A4 SLC38A1 SLC38A2 SLC38A3 SLC38A4 SLC38A5 SLC3A1 SLC3A2 SLC40A1 SLC43A1 SLC43A2 SLC46A1 SLC4A1 SLC4A10 SLC4A2 SLC4A3 SLC4A4 SLC4A5 SLC4A7 SLC4A8 SLC4A9 SLC52A1 SLC52A2 SLC52A3 SLC5A1 SLC5A10 SLC5A11 SLC5A12 SLC5A2 SLC5A3 SLC5A5 SLC5A6 SLC6A1 SLC6A12 SLC6A13 SLC6A14 SLC6A2 SLC6A20 SLC6A3 SLC6A4 SLC6A6 SLC6A7 SLC6A8 SLC6A9 SLC7A1 SLC7A10 SLC7A11 SLC7A2 SLC7A3 SLC7A5 SLC7A6 SLC7A7 SLC7A8 SLC7A9 SLC8A1 SLC8A2 SLC8A3 SLC9A1 SLC9A2 SLC9A3 SLC9A4 SLC9A5 SLC9A7 SLC9A8 SLCO1A2 SLCO2A1 SLCO2B1 SLCO3A1 SLCO4A1 SMPD1 SMPD2 SMPD3 SMPD4 SMS SOAT1 SOAT2 SOD1 SOD2 SOD3 SORD SPCS1 SPCS2 SPCS3 SPHK1 SPHK2 SPR SPTLC1 SPTLC2 SPTLC3 SQLE SRD5A1 SRD5A2 SRM ST3GAL1 ST3GAL2 ST3GAL3 ST3GAL4 ST3GAL5 ST3GAL6 ST6GAL1 ST6GALNAC1 ST6GALNAC2 ST6GALNAC3 ST6GALNAC5 ST6GALNAC6 ST8SIA1 ST8SIA5 STARD3 STRA6 STS SUCLA2 SUCLG1 SUCLG2 SULT1A1 SULT1A2 SULT1A3 SULT2B1 SUOX SUV39H1 SUV39H2 SYNJ1 SYNJ2 TALDO1 TAT TBXAS1 TCIRG1 TDO2 TFRC TGDS THNSL1 THTPA TK1 TK2 TKT TKTL1 TM7SF2 TMEM91 TMLHE TNNI3K TPH1 TPH2 TPI1 TPK1 TPO TPP1 TPSAB1 TPSB2 TPSD1 TPTE2 TRDMT1 TRHDE TST TUSC3 TXN TXN2 TXNRD1 TXNRD2 TXNRD3 TYMP TYMS UAP1 UAP1L1 UCK1 UCK2 UCKL1 UCP2 UCP3 UEVLD UGCG UGDH UGP2 UGT2B7 UGT8 UMPS UPB1 UPP1 UPP2 UQCR10 UQCR11 UQCRB UQCRC1 UQCRC2 UQCRFS1 UQCRH UQCRQ UROC1 UROD UROS UST UXS1 VNN1 VNN2 XDH XYLB XYLT1 XYLT2

Column: mmc5.xlsx-Metabolic_State_A-gene_name
Genes (99): ACADS ACADSB ACP1 ACP6 ACSL6 ACYP1 ACYP2 ADH5 ADHFE1 ADSL AGA AKR7A2 ALAD ALDH6A1 APRT ATP6V0E1 ATP6V1G1 B3GALT4 B3GAT3 CA5B CLYBL COX4I1 COX6B1 COX7A2L COX7C CROT CSGALNACT1 CTSA CYB5R1 DAD1 DCTD DGKA DNMT1 DPYD ECH1 ECHDC2 ENO2 ESD GALNT10 GALT GAMT GGT7 GMPR2 GNPDA1 GPX7 GSTK1 HAGH HKDC1 HMOX2 IMPDH1 INPP4A INPP4B KDSR LDHB MAN1B1 MGAT4A MGST3 MPI MTHFS MTR NDUFA3 NDUFB4 NDUFB9 NME3 NMRK1 NOS3 PECR PGLS PGS1 PIGC PIGM PIK3R1 PIP4K2B PLA2G12A PLCB2 PLCD1 PMM1 PPCS PRDX2 PYCR2 QDPR RPN2 SCP2 SGSH SLC16A7 SLC22A5 SLC25A6 SLC35A1 SLC4A10 SLC4A7 SLC9A3 SLCO3A1 ST3GAL1 STARD3 SUCLG2 TRDMT1 UGP2 UQCR11 XYLT2

Column: mmc5.xlsx-Metabolic_State_B-gene_name
Genes (99): ADSL AHCY AKR1A1 ALDOA ALG3 ANAPC11 APRT ATIC ATP6V0B ATP6V1F COX4I1 COX5A COX5B COX6A1 COX6B1 COX6C COX7A2 COX7A2L COX7B COX7C COX8A COXFA4 CYC1 DAD1 DBI DCTPP1 DDOST DECR1 DGUOK ECH1 ECHS1 ENO1 ETFA GGCT GPI HMBS HSD17B10 ITPA LDHA LDHB MDH1 MDH2 NDUFA1 NDUFA12 NDUFA2 NDUFA6 NDUFA8 NDUFAB1 NDUFB1 NDUFB10 NDUFB11 NDUFB2 NDUFB3 NDUFB4 NDUFB5 NDUFB6 NDUFB7 NDUFB9 NDUFC1 NDUFS5 NDUFS6 NDUFS7 NDUFS8 NME1 PGAM1 PGLS PKM POMP PPA1 PPT1 PRDX1 PRDX2 PRDX3 PYCR1 RPL14 RPN2 SCP2 SDHB SDHC SEC11A SEC11C SHMT2 SLC25A3 SLC25A5 SLC25A6 SPCS1 SRM TALDO1 TKT TPI1 TXN TXN2 UCP2 UQCR10 UQCRB UQCRC1 UQCRFS1 UQCRH UQCRQ

Column: mmc3.xlsx-Recon2_Genes-ensembl_ID
Caption: score for 97 metabolic pathways based on the expression of their associated metabolic genes28 (**Table S2**)  Table S2. List of used metabolic genes and pathways, related to STAR Methods
Genes (1684): A4GALT A4GNT AACS AADAC AADAT AANAT AASDHPPT AASS ABAT ABCA1 ABCB11 ABCB4 ABCC1 ABCC11 ABCC2 ABCC3 ABCC4 ABCC5 ABCC8 ABCC9 ABCD1 ABCD2 ABCD3 ABCG5 ABCG8 ABO ACAA1 ACAA2 ACACA ACACB ACAD10 ACAD11 ACAD8 ACAD9 ACADL ACADM ACADS ACADSB ACADVL ACAT1 ACAT2 ACE ACE2 ACHE ACLY ACMSD ACO1 ACO2 ACOT1 ACOT12 ACOT2 ACOT4 ACOT6 ACOT7 ACOT8 ACOX1 ACOX2 ACOX3 ACP1 ACP2 ACP3 ACP5 ACP6 ACSBG1 ACSBG2 ACSL1 ACSL3 ACSL4 ACSL5 ACSL6 ACSM1 ACSS1 ACSS2 ACSS3 ACY1 ACY3 ACYP1 ACYP2 ADA ADCY1 ADCY10 ADCY2 ADCY3 ADCY4 ADCY5 ADCY6 ADCY7 ADCY8 ADCY9 ADH1A ADH1B ADH1C ADH4 ADH5 ADH6 ADH7 ADHFE1 ADK ADO ADSL ADSS1 ADSS2 AFMID AGA AGL AGMAT AGPAT1 AGPAT2 AGPAT3 AGPAT4 AGPAT5 AGPS AGXT AGXT2 AHCY AHCYL1 AHCYL2 AICDA AK1 AK2 AK3 AK4 AK5 AK7 AKR1A1 AKR1B1 AKR1C1 AKR1C4 AKR1D1 AKR7A2 ALAD ALAS1 ALAS2 ALB ALDH18A1 ALDH1A1 ALDH1A2 ALDH1A3 ALDH1B1 ALDH1L1 ALDH1L2 ALDH2 ALDH3A1 ALDH3A2 ALDH3B1 ALDH3B2 ALDH4A1 ALDH5A1 ALDH6A1 ALDH7A1 ALDH9A1 ALDOA ALDOB ALDOC ALG1 ALG10 ALG12 ALG2 ALG3 ALG5 ALG6 ALG8 ALOX12 ALOX12B ALOX15 ALOX15B ALOX5 ALPG ALPI ALPL ALPP AMACR AMD1 AMDHD1 AMDHD2 AMN AMPD1 AMPD2 AMPD3 AMT AMY1A AMY1B AMY1C AMY2A AMY2B ANAPC11 ANPEP AOC1 AOC2 AOC3 AOX1 APOA1 APOB APOC1 APOC2 APOC3 APOE APRT AQP1 AQP2 AQP4 AQP5 AQP8 AQP9 ARG1 ARG2 ARSA ARSB ASAH1 ASL ASMT ASNS ASPA ASPG ASRGL1 ASS1 ATIC ATP10A ATP1A1 ATP1A2 ATP1A3 ATP1A4 ATP1B1 ATP1B2 ATP1B3 ATP1B4 ATP2B1 ATP2B2 ATP2B3 ATP2B4 ATP4A ATP4B ATP6V0A1 ATP6V0A2 ATP6V0A4 ATP6V0B ATP6V0C ATP6V0D1 ATP6V0D2 ATP6V0E1 ATP6V1A ATP6V1B1 ATP6V1B2 ATP6V1C1 ATP6V1C2 ATP6V1D ATP6V1E1 ATP6V1E2 ATP6V1F ATP6V1G1 ATP6V1G2 ATP6V1G3 ATP6V1H ATP8A1 AUH AZIN2 B3GALNT1 B3GALT4 B3GALT5 B3GALT6 B3GAT1 B3GAT2 B3GAT3 B3GNT2 B3GNT3 B3GNT4 B3GNT5 B3GNT6 B3GNT7 B3GNT8 B4GALNT1 B4GALT1 B4GALT2 B4GALT3 B4GALT5 B4GALT6 B4GALT7 B4GAT1 BAAT BBOX1 BCAT1 BCAT2 BCKDHA BCKDHB BCO1 BDH1 BHMT BHMT2 BLVRA BLVRB BPGM BPNT1 BSG BTD C1GALT1 CA1 CA12 CA13 CA14 CA2 CA3 CA4 CA5A CA5B CA6 CA7 CA8 CA9 CAD CANT1 CARNS1 CAT CBLIF CBR1 CBR3 CBS CD36 CD38 CDA CDIPT CDO1 CDS1 CDS2 CEL CEPT1 CERK CERT1 CES2 CH25H CHAT CHDH CHIA CHIT1 CHKA CHKB CHPF CHPF2 CHPT1 CHST1 CHST11 CHST12 CHST13 CHST14 CHST2 CHST3 CHST4 CHST5 CHST6 CHST7 CHSY1 CHSY3 CINP CKB CKM CKMT1A CKMT1B CKMT2 CLC CLTRN CLYBL CMA1 CMAS CMPK1 CMPK2 CNDP1 CNDP2 CNP COASY COMT COMTD1 COQ2 COQ3 COQ6 COQ7 COX4I1 COX4I2 COX5A COX5B COX6A1 COX6A2 COX6B1 COX6B2 COX6C COX7A1 COX7A2 COX7A2L COX7B COX7B2 COX7C COX8A COX8C COXFA4 CP CPA1 CPA2 CPA5 CPA6 CPOX CPS1 CPT1A CPT1B CPT1C CPT2 CRAT CRLS1 CROT CS CSAD CSGALNACT1 CSGALNACT2 CTH CTPS1 CTPS2 CTSA CUBN CYB5D1 CYB5R1 CYB5R2 CYB5R3 CYBRD1 CYC1 CYP11A1 CYP11B1 CYP11B2 CYP17A1 CYP19A1 CYP1A1 CYP1A2 CYP1B1 CYP21A2 CYP24A1 CYP26A1 CYP26B1 CYP27A1 CYP27B1 CYP2A13 CYP2A6 CYP2A7 CYP2B6 CYP2C18 CYP2C19 CYP2C8 CYP2C9 CYP2D6 CYP2E1 CYP2F1 CYP2J2 CYP2S1 CYP39A1 CYP3A4 CYP3A43 CYP3A5 CYP3A7 CYP46A1 CYP4A11 CYP4B1 CYP4F11 CYP4F12 CYP4F2 CYP4F22 CYP4F3 CYP4F8 CYP4X1 CYP4Z1 CYP51A1 CYP7A1 CYP7B1 CYP8B1 DAD1 DAO DBH DBI DBT DCK DCT DCTD DCTPP1 DCXR DDC DDO DDOST DECR1 DECR2 DEGS1 DEGS2 DERA DGAT1 DGAT2 DGKA DGKB DGKD DGKE DGKG DGKH DGKI DGKQ DGKZ DGUOK DHCR24 DHCR7 DHFR DHODH DHRS4 DLAT DLD DLST DMGDH DNMT1 DNMT3A DNMT3B DOLPP1 DOT1L DPAGT1 DPEP1 DPM1 DPM2 DPM3 DPYD DPYS DPYSL2 DPYSL3 DTYMK DUOX1 DUOX2 DUT EBP ECH1 ECHDC2 ECHS1 ECI1 ECI2 EHHADH EHMT1 EHMT2 ELOVL1 ELOVL2 ELOVL4 ELOVL5 ELOVL6 ENGASE ENO1 ENO2 ENO3 ENPP1 ENPP2 ENPP3 ENPP7 ENTPD1 ENTPD2 ENTPD3 ENTPD4 ENTPD5 ENTPD6 ENTPD8 EPHX1 EPHX2 EPX ESD ETFA ETFB ETFDH ETNK1 ETNK2 ETNPPL EXT1 EXT2 EXTL1 EXTL2 EXTL3 F2 FABP1 FADS1 FADS2 FAH FASN FBP1 FBP2 FCSK FDFT1 FDPS FECH FGA FH FLAD1 FLVCR1 FMO1 FMO2 FMO3 FMO4 FMO5 FOLR1 FOLR2 FOLR3 FPGS FPGT FTCD FTH1 FTL FTMT FUCA1 FUCA2 FUT1 FUT3 FUT8 FUT9 G6PC1 G6PC2 G6PC3 G6PD GAA GAD1 GAD2 GAL3ST1 GALC GALE GALK1 GALK2 GALNS GALNT1 GALNT10 GALNT11 GALNT12 GALNT13 GALNT14 GALNT15 GALNT2 GALNT3 GALNT4 GALNT5 GALNT6 GALNT7 GALNT8 GALNT9 GALT GAMT GANC GAPDH GAPDHS GART GATM GBA1 GBA3 GBE1 GBGT1 GC GCAT GCDH GCH1 GCK GCLC GCLM GCNT1 GCNT2 GCNT3 GCNT4 GCSH GDA GFPT1 GFPT2 GFUS GGCT GGH GGPS1 GGT1 GGT5 GGT6 GGT7 GGTLC1 GGTLC2 GK GK2 GLA GLB1 GLCE GLDC GLO1 GLRX GLRX2 GLS GLS2 GLUD1 GLUD2 GLUL GLYAT GLYCTK GMDS GMPPA GMPPB GMPR GMPR2 GMPS GNE GNMT GNPAT GNPDA1 GNPDA2 GNPNAT1 GNS GOT1 GOT2 GPAA1 GPAM GPAT2 GPAT3 GPAT4 GPD1 GPD2 GPI GPT GPT2 GPX1 GPX2 GPX3 GPX4 GPX5 GPX6 GPX7 GRHPR GSR GSS GSTK1 GSTM1 GSTZ1 GUCA1A GUCY1A1 GUCY1A2 GUCY1B1 GUCY2C GUCY2D GUCY2F GUK1 GUSB GYG1 GYG2 GYS1 GYS2 H6PD HAAO HACL1 HADH HADHA HADHB HAGH HAGHL HAL HAO1 HAO2 HAS1 HAS2 HAS3 HCST HDC HEPH HEXA HEXB HGD HIBADH HIBCH HIRIP3 HK1 HK2 HK3 HKDC1 HLCS HMBS HMGCL HMGCLL1 HMGCR HMGCS1 HMGCS2 HMOX1 HMOX2 HNMT HPD HPGDS HPRT1 HS2ST1 HS3ST1 HS3ST2 HS3ST3A1 HS3ST3B1 HS3ST4 HS3ST5 HS3ST6 HS6ST1 HS6ST2 HS6ST3 HSD11B1 HSD11B2 HSD17B1 HSD17B10 HSD17B2 HSD17B3 HSD17B4 HSD17B7 HSD17B8 HSD3B1 HSD3B2 HSD3B7 HYAL3 IDH1 IDH2 IDH3A IDH3B IDH3G IDI1 IDI2 IDO1 IDO2 IDS IDUA IMPA1 IMPA2 IMPDH1 IMPDH2 INMT INPP1 INPP4A INPP4B INPP5A INPP5B INPP5D INPP5E INPP5J INPPL1 IP6K1 IP6K2 IP6K3 IPMK IREB2 ISYNA1 ITPA ITPKA ITPKB ITPKC IVD KCNJ11 KCNJ8 KDSR KHK KL KMO KMT2C KMT5A KYAT1 KYAT3 KYNU LALBA LAP3 LCAT LCT LDHA LDHAL6A LDHAL6B LDHB LDHC LDHD LGALS13 LGSN LHPP LIPA LIPC LIPF LIPG LOXL2 LPL LPO LRAT LRP1 LRP2 LSS LTA4H LTC4S LYZL1 MAN1A1 MAN1A2 MAN1B1 MAN1C1 MAN2A1 MAN2A2 MAN2B1 MAN2C1 MANBA MANSC1 MAOA MAOB MAT1A MAT2A MAT2B MBOAT2 MCAT MCCC1 MCCC2 MCEE MDH1 MDH1B MDH2 ME1 ME2 ME3 MECR MGAM MGAT1 MGAT2 MGAT3 MGAT4A MGAT4B MGAT5 MGLL MGST1 MGST2 MGST3 MIA3 MIOX MIP MLYCD MMAA MMUT MOGAT1 MOGAT2 MOGS MOXD1 MPI MPO MPST MSMO1 MTAP MTHFD1 MTHFD1L MTHFD2 MTHFD2L MTHFR MTHFS MTMR1 MTMR2 MTMR3 MTR MVD MVK NAA10 NADK NADSYN1 NAGA NAGK NAGLU NAGS NAMPT NANP NANS NAPRT NDST1 NDST2 NDST3 NDST4 NDUFA1 NDUFA10 NDUFA11 NDUFA12 NDUFA13 NDUFA2 NDUFA3 NDUFA5 NDUFA6 NDUFA7 NDUFA8 NDUFA9 NDUFAB1 NDUFB1 NDUFB10 NDUFB11 NDUFB2 NDUFB3 NDUFB4 NDUFB5 NDUFB6 NDUFB7 NDUFB8 NDUFB9 NDUFC1 NDUFC2 NDUFS1 NDUFS2 NDUFS3 NDUFS4 NDUFS5 NDUFS6 NDUFS7 NDUFS8 NDUFV1 NDUFV2 NDUFV3 NEU1 NEU2 NEU4 NIT2 NLN NME1 NME2 NME3 NME4 NME6 NME7 NMNAT1 NMNAT2 NMNAT3 NMRK1 NNMT NNT NOS1 NOS2 NOS3 NPC1L1 NPR1 NPR2 NSDHL NT5C NT5C1A NT5C1B NT5C1B-RDH14 NT5C2 NT5C3A NT5E NT5M NUDT12 NUDT2 NUDT5 NUDT9 OAT OCRL ODC1 OGA OGDH OLAH OPLAH OTC OXCT1 OXCT2 OXSM P4HA1 P4HA2 P4HB PAFAH1B1 PAFAH1B2 PAFAH1B3 PAFAH2 PAH PAICS PANK1 PANK2 PANK3 PANK4 PAOX PAPSS1 PAPSS2 PC PCBD1 PCBD2 PCCA PCCB PCK1 PCK2 PCYT1A PCYT1B PCYT2 PDE10A PDE1A PDE1B PDE1C PDE2A PDE3A PDE3B PDE4A PDE4B PDE4C PDE4D PDE5A PDE6A PDE6B PDE6C PDE6D PDE6G PDE6H PDE7A PDE7B PDE8A PDE8B PDE9A PDHA1 PDHA2 PDHB PDHX PDXK PDXP PECR PEMT PEPD PFAS PFKFB1 PFKFB2 PFKFB3 PFKFB4 PFKL PFKM PFKP PGAM1 PGAM2 PGAP1 PGD PGGHG PGK1 PGK2 PGLS PGM1 PGM2 PGM3 PGP PGS1 PHEX PHGDH PHOSPHO1 PHYH PI4K2A PI4KA PI4KB PIGA PIGB PIGC PIGF PIGG PIGH PIGK PIGL PIGM PIGN PIGO PIGP PIGQ PIGS PIGT PIGU PIGV PIGW PIGX PIGZ PIK3C2A PIK3C2B PIK3C2G PIK3C3 PIK3CA PIK3CB PIK3CD PIK3CG PIK3R1 PIK3R2 PIK3R3 PIK3R5 PIKFYVE PIP4K2A PIP4K2B PIP4K2C PIP5K1A PIP5K1B PIP5K1C PIPOX PISD PKLR PKM PLA2G10 PLA2G12A PLA2G1B PLA2G2A PLA2G2D PLA2G2E PLA2G2F PLA2G3 PLA2G4A PLA2G4B PLA2G4E PLA2G5 PLA2G6 PLA2G7 PLCB1 PLCB2 PLCB3 PLCB4 PLCD1 PLCD3 PLCD4 PLCE1 PLCG1 PLCG2 PLCH1 PLCH2 PLCL1 PLCXD2 PLCZ1 PLD1 PLD2 PLG PLOD1 PLOD2 PLOD3 PLPBP PLPP1 PLPP2 PLPP3 PMM1 PMM2 PMVK PNLIP PNLIPRP1 PNLIPRP2 PNMT PNP PNPLA3 PNPLA4 PNPO POMP PPA1 PPA2 PPAT PPCDC PPCS PPOX PPT1 PPT2 PRDX1 PRDX2 PRDX3 PRDX6 PRODH PRODH2 PRPS1 PRPS1L1 PRPS2 PSAT1 PSPH PTDSS1 PTDSS2 PTEN PTGDS PTGES PTGES2 PTGES3 PTGIS PTGR3 PTGS1 PTGS2 PTPMT1 PTS PYCR1 PYCR2 PYCR3 PYGB PYGL PYGM QDPR QPRT QTGAL RBKS RBP1 RBP2 RBP4 RDH10 RDH11 RDH12 RDH13 RDH14 RDH16 RDH5 RDH8 RENBP RFK RFT1 RHAG RHBG RPE RPIA RPL14 RPN1 RPN2 RRM1 RRM2 RRM2B RWDD2A SARDH SAT1 SAT2 SC5D SCARB1 SCD SCD5 SCLY SCP2 SDHA SDHB SDHC SDHD SDR16C5 SDS SDSL SEC11A SEC11C SELENOI SEPHS1 SEPHS2 SERPINA1 SERPINA3 SETD7 SETDB1 SETDB2 SGMS1 SGPL1 SGPP1 SGPP2 SGSH SHMT1 SHMT2 SI SLC10A1 SLC10A2 SLC11A1 SLC11A2 SLC12A1 SLC12A2 SLC12A3 SLC12A4 SLC12A5 SLC12A6 SLC12A7 SLC13A1 SLC13A2 SLC13A3 SLC13A4 SLC13A5 SLC14A1 SLC14A2 SLC15A1 SLC15A2 SLC15A3 SLC15A4 SLC16A1 SLC16A10 SLC16A2 SLC16A3 SLC16A7 SLC16A8 SLC17A1 SLC17A2 SLC17A3 SLC17A4 SLC17A5 SLC17A6 SLC17A7 SLC17A8 SLC18A1 SLC18A2 SLC18A3 SLC19A1 SLC19A2 SLC19A3 SLC1A1 SLC1A2 SLC1A3 SLC1A4 SLC1A5 SLC1A6 SLC1A7 SLC20A1 SLC20A2 SLC22A1 SLC22A10 SLC22A13 SLC22A2 SLC22A3 SLC22A4 SLC22A5 SLC22A7 SLC23A1 SLC23A2 SLC24A1 SLC24A2 SLC24A3 SLC24A4 SLC25A1 SLC25A10 SLC25A11 SLC25A12 SLC25A13 SLC25A14 SLC25A15 SLC25A16 SLC25A17 SLC25A18 SLC25A19 SLC25A2 SLC25A20 SLC25A21 SLC25A22 SLC25A26 SLC25A27 SLC25A3 SLC25A4 SLC25A5 SLC25A6 SLC26A1 SLC26A11 SLC26A2 SLC26A3 SLC26A4 SLC26A6 SLC26A7 SLC26A8 SLC26A9 SLC27A1 SLC27A2 SLC27A3 SLC27A4 SLC27A5 SLC27A6 SLC28A1 SLC28A2 SLC28A3 SLC29A1 SLC29A2 SLC29A3 SLC2A1 SLC2A10 SLC2A11 SLC2A12 SLC2A13 SLC2A14 SLC2A2 SLC2A3 SLC2A4 SLC2A5 SLC2A6 SLC2A7 SLC2A8 SLC2A9 SLC30A1 SLC32A1 SLC33A1 SLC34A1 SLC34A2 SLC34A3 SLC35A1 SLC35A2 SLC35A3 SLC35B2 SLC35B4 SLC35C1 SLC35D1 SLC35D2 SLC36A1 SLC36A2 SLC36A4 SLC37A1 SLC37A4 SLC38A1 SLC38A2 SLC38A3 SLC38A4 SLC38A5 SLC3A1 SLC3A2 SLC40A1 SLC43A1 SLC43A2 SLC46A1 SLC4A1 SLC4A10 SLC4A2 SLC4A3 SLC4A4 SLC4A5 SLC4A7 SLC4A8 SLC4A9 SLC52A1 SLC52A2 SLC52A3 SLC5A1 SLC5A10 SLC5A11 SLC5A12 SLC5A2 SLC5A3 SLC5A5 SLC5A6 SLC5A7 SLC5A8 SLC5A9 SLC6A1 SLC6A11 SLC6A12 SLC6A13 SLC6A14 SLC6A19 SLC6A2 SLC6A20 SLC6A3 SLC6A4 SLC6A5 SLC6A6 SLC6A7 SLC6A8 SLC6A9 SLC7A1 SLC7A10 SLC7A11 SLC7A2 SLC7A3 SLC7A5 SLC7A6 SLC7A7 SLC7A8 SLC7A9 SLC8A1 SLC8A2 SLC8A3 SLC9A1 SLC9A2 SLC9A3 SLC9A4 SLC9A5 SLC9A7 SLC9A8 SLCO1A2 SLCO1B1 SLCO1B3 SLCO1C1 SLCO2A1 SLCO2B1 SLCO3A1 SLCO4A1 SMPD1 SMPD2 SMPD3 SMPD4 SMS SOAT1 SOAT2 SOD1 SOD3 SORD SPCS1 SPCS2 SPCS3 SPHK1 SPHK2 SPR SPTLC1 SPTLC2 SPTLC3 SQLE SRD5A1 SRD5A2 SRM ST3GAL1 ST3GAL2 ST3GAL3 ST3GAL4 ST3GAL5 ST3GAL6 ST6GAL1 ST6GALNAC1 ST6GALNAC2 ST6GALNAC3 ST6GALNAC5 ST6GALNAC6 ST8SIA1 ST8SIA5 STARD3 STRA6 STS SUCLA2 SUCLG1 SUCLG2 SULT1A1 SULT1A2 SULT1A3 SULT1E1 SULT2A1 SULT2B1 SULT4A1 SUOX SUV39H1 SUV39H2 SYNJ1 SYNJ2 TALDO1 TAT TBXAS1 TCIRG1 TDO2 TFRC TGDS TH THNSL1 THTPA TK1 TK2 TKT TKTL1 TKTL2 TM7SF2 TMEM91 TMLHE TNNI3K TPH1 TPH2 TPI1 TPK1 TPO TPP1 TPSAB1 TPSB2 TPSD1 TPTE2 TRDMT1 TREH TRHDE TST TUSC3 TXN TXN2 TXNRD1 TXNRD2 TXNRD3 TYMP TYMS TYR TYRP1 UAP1 UAP1L1 UCK1 UCK2 UCKL1 UCP1 UCP2 UCP3 UEVLD UGCG UGDH UGP2 UGT1A1 UGT1A10 UGT1A4 UGT1A6 UGT1A7 UGT1A8 UGT1A9 UGT2B10 UGT2B11 UGT2B15 UGT2B17 UGT2B28 UGT2B4 UGT2B7 UGT8 UMPS UPB1 UPP1 UPP2 UQCR10 UQCR11 UQCRB UQCRC1 UQCRC2 UQCRFS1 UQCRH UQCRQ UROC1 UROD UROS UST UXS1 VNN1 VNN2 XDH XYLB XYLT1 XYLT2
